Paper: PMC7203011 (part 1 of 2)
Source: Rummagene, which extracts columns of genes from supplementary tables. Genes are given as human symbols even where the study used another organism, and not in the table's order.

Column: 41388_2020_1259_MOESM6_ESM.xlsx-Sheet_1-Unnamed_1
Caption: 630 DEGs were shared by HCT116 and HT29 TCF7L2KO cells (Fig. 2b, Supplementary Table **S5**)  Supplementary table S5
Genes (595): ABCC2, ABCC5, ACCS, ACOT11, ACTR3B, ACVR1C, ADAMTS15, ADGRE5, AGPAT4, AJM1, AKR1B10, AKR1C1, ALDH1A3, ALDH3B1, ALS2CL, AMER1, AMIGO2, AMOTL2, AMPD3, ANKRD13C, ANO1, ANXA10, AOC1, AP2A1, AREG, ARHGAP24, ARHGEF26, ARHGEF40, ARHGEF7, ARL4A, ARL4C, ARL4D, ASPNAT, ATOH8, ATP10D, ATP6V0A4, ATP7B, B3GALT5, B3GNT3, B3GNT7, B4GALT1, BATF3, BCAR3, BCL11B, BEND3, BHLHE41, BIK, BIRC3, BLOC1S3, BORA, BTBD16, BTC, C4orf33, C6orf132, CA8, CAB39L, CACNB3, CAMK1D, CAMK2B, CAPG, CAPN13, CAPN5, CASP10, CASP4, CATSPER1, CCDC102A, CCDC149, CCDC34, CCDC40, CCDC71L, CCDC82, CCNI2, CCNJL, CD55, CDA, CDC42BPA, CDK14, CDKN2C, CDKN2D, CDKN3, CEACAM1, CEMIP, CENPV, CEP170, CEP55, CEP68, CGN, CHCHD4, CHRD, CIDEC, CMPK2, CNTNAP2, COG3, COG6, COL13A1, COL17A1, COL27A1, COL9A3, CPEB2, CRACD, CRB2, CREB5, CREG2, CSF2, CST6, CTBS, CTSB, CXADR, CYB5B, CYB5R2, CYP11A1, CYP24A1, CYP4F12, CYP4F3, CYSRT1, DAB2, DDN, DDR1, DDX60L, DENND1A, DENND3, DHRS1, DHRS9, DKK1, DLL1, DMBT1, DNAAF11, DNAH5, DNAJC12, DOCK4, DPP4, DPY19L1, DPYD, DSC3, DSG2, DSG4, DTX3L, DTX4, DUSP2, DUSP4, DUSP8, DYNC1I1, EFNA2, EFNA5, EFNB2, EGR1, EHF, EIF4E3, ELFN1, ELOVL3, ENPP2, ENTPD5, EPHA10, EPHA2, EPHB3, EPSTI1, ERVMER34-1, ETV6, ETV7, F3, FAM131B, FAM149A, FAM3C, FAXDC2, FBLN1, FGD6, FGFBP1, FLNC, FMN1, FOXP1, FRY, FSCN1, FSTL4, FUT3, FUZ, GAB2, GADD45G, GALNT9, GAN, GASK1B, GATA2, GCAT, GDA, GNA15, GNAI1, GNE, GNPDA1, GPA33, GPC3, GPER1, GPR162, GPR17, GPRC5A, GPSM2, GPT2, GRPR, GSTA2, GTF2F2, GYG1, HAS3, HBEGF, HEG1, HEPH, HERC4, HIPK2, HK2, HKDC1, HOXA1, HPGD, HR, HSH2D, HSPA1A, HSPH1, HYAL1, ID2, IFIT1, IFIT3, IGF1R, IGSF1, IGSF5, IL1RAP, IL1RN, IL20RA, IL33R, ILDR2, INPP4B, INPP5D, IQGAP2, IRS2, ITGA1, ITGA3, ITGB7, JUND, KALRN, KANK1, KCNF1, KCTD12, KIAA1217, KIAA1549, KIAA1549L, KIF12, KIF3A, KISS1, KLF11, KLF4, KLF6, KLHL30, KLRG2, KRT13, KRT16, KRT80, KYNU, LAMB3, LAMC1, LANCL3, LASP1, LATS2, LGALS9, LGR4, LIMCH1, LIMS2, LIN54, LMO2, LONRF2, LOXL4, LRG1, LRP4, LRRC20, LRRC27, LY6D, LYL1, LYPD3, LYPD6B, LYZ, MAB21L4, MACF1, MAFF, MAML2, MAMSTR, MAOB, MAPRE3, MARCKSL1, MATN2, MB21D2, MCAM, MEF2D, MEIS2, MERTK, MEST, METRN, MID1, MILR1, MMP7, MOB3C, MPC2, MPRIP, MROH6, MRPS26, MSRA, MSRB2, MSX2, MT-ND5, MTCL1, MTIF3, MTMR6, MTSS1, MUC13, MUC16, MUC3A, MUTYH, MVD, MYB, MYL9, MYO1E, MYO7A, MYO7B, MYOF, MYRIP, MZT1, N4BP2L2, NCMAP, NDRG2, NEDD9, NES, NFKBID, NHSL3, NIPAL3, NMNAT2, NOS1AP, NOSTRIN, NOTUM, NPHP1, NR1H2, NRARP, NRIP1, NT5C2, NT5E, NUAK1, NUDT16, NXPE3, OAS1, OAS3, OBSCN, OBSL1, ODC1, OLFML3, OPTN, ORAI2, OTUD1, P3H3, PAAF1, PACSIN1, PADI2, PALD1, PAM, PARD3B, PARD6B, PARP12, PARP14, PARP4, PARP9, PCDH1, PCDHB10, PCSK6, PDCD4, PDE10A, PDLIM2, PDX1, PELI2, PER1, PER2, PFKFB4, PGLYRP3, PHF11, PIK3AP1, PIM1, PKM, PLA2R1, PLAC8, PLAT, PLCB4, PLCD3, PLCL2, PLD6, PLEKHA2, PLEKHA4, PLEKHA7, PLEKHO1, PLSCR4, PLXNA2, PM20D2, PMEPA1, PNPLA3, POLR3G, POU2F3, PPFIBP2, PPL, PPM1K, PPM1M, PPP1R18, PPP1R1B, PPP3CA, PROM2, PRR3, PRSS3, PSMB10, PTGES, PTK6, PTPN13, PTPN21, PTPRJ, PXDC1, PXN, PYCR1, RAB20, RAMP1, RAP1GDS1, RASSF1, RASSF8, RBMS2, REEP1, REN, REPS2, RFX2, RGS16, RHBDF1, RHOV, RNF141, RNF43, ROPN1B, RUNX2, RUSC2, S100A2, S100A4, S100A5, SACK1A, SAMD1, SAMD9, SAT1, SATB1, SAV1, SCAPER, SCARA3, SCG5, SCNN1A, SDC4, SDCBP2, SELL, SEMA3A, SERINC2, SERINC5, SERPINA1, SERPINB5, SERPINF2, SERTAD1, SH2D1B, SH2D3A, SH2D6, SH3BP4, SH3D19, SH3KBP1, SH3TC2, SHC2, SHROOM3, SIPA1L2, SKA2, SLC12A2, SLC16A5, SLC27A2, SLC30A1, SLC43A2, SLC44A3, SLC7A8, SLC9A5, SLC9A7, SLCO1B3, SLCO3A1, SLCO4A1, SLCO5A1, SLPI, SMCO4, SMIM20, SMIM29, SMPD1, SOCS3, SOWAHB, SOWAHC, SOX12, SPATS2, SPEF1, SPRY2, SPRYD7, SPSB1, SQOR, SRGAP1, SRPX2, ST3GAL4, STARD13, STARD4, STAT4, STK32C, STMN3, STX1A, STYK1, SULT1C2, SULT2B1, SUN2, SYBU, SYNE1, SYTL1, SYTL4, TARS3, TBX4, TBXAS1, TCF7L2, TENM3, TENT5A, TERT, TET1, TFAP2A, TFAP2C, TFDP2, TFF2, TGFA, TGFB1, TGIF1, TGM2, THNSL1, TINAGL1, TINCR, TJP3, TM9SF2, TMEM121B, TMEM123, TMEM139, TMEM59, TMEM61, TMEM74B, TMEM97, TMOD1, TMPRSS11E, TMPRSS4, TMSB4X, TNC, TNFAIP2, TNFRSF11A, TNXB, TPT1, TRABD2A, TRAF5, TRIB1, TRIB3, TRIM21, TSPAN4, TSPAN5, TSPAN7, TSPAN8, TTC22, TTC9, TWNK, UBE2L6, UGDH, UGGT2, UNC13D, UPK3B, VANGL2, VSIR, VXN, WDFY1, WDR7, WFDC2, WNT11, WNT3, WNT7B, WSB2, WWC3, XDH, ZBTB38, ZDHHC20, ZDHHC9, ZHX1, ZNF141, ZNF185, ZNF239, ZNF354A, ZNF358, ZNF385A, ZNF485, ZNF607, ZNF608, ZNF654, ZNF704, ZNF771, ZNF821, ZNF823

Column: 41388_2020_1259_MOESM6_ESM.xlsx-Sheet_1-Unnamed_2
Caption: 630 DEGs were shared by HCT116 and HT29 TCF7L2KO cells (Fig. 2b, Supplementary Table **S5**)  Supplementary table S5
Genes (594): ABCC2, ABCC5, ACCS, ACOT11, ACTR3B, ACVR1C, ADAMTS15, ADGRE5, AGPAT4, AJM1, AKR1B10, AKR1C1, ALDH1A3, ALDH3B1, ALS2CL, AMER1, AMIGO2, AMOTL2, AMPD3, ANKRD13C, ANO1, ANXA10, AOC1, AP2A1, AREG, ARHGAP24, ARHGEF26, ARHGEF40, ARHGEF7, ARL4A, ARL4C, ARL4D, ASPNAT, ATOH8, ATP10D, ATP6V0A4, ATP7B, B3GALT5, B3GNT3, B3GNT7, B4GALT1, BATF3, BCAR3, BCL11B, BEND3, BHLHE41, BIK, BIRC3, BLOC1S3, BORA, BTBD16, BTC, C4orf33, C6orf132, CA8, CAB39L, CACNB3, CAMK1D, CAMK2B, CAPG, CAPN13, CAPN5, CASP10, CASP4, CATSPER1, CCDC102A, CCDC149, CCDC34, CCDC40, CCDC71L, CCDC82, CCNI2, CCNJL, CD55, CDA, CDC42BPA, CDK14, CDKN2C, CDKN2D, CDKN3, CEACAM1, CEMIP, CENPV, CEP170, CEP55, CEP68, CGN, CHCHD4, CHRD, CIDEC, CMPK2, CNTNAP2, COG3, COG6, COL13A1, COL17A1, COL27A1, COL9A3, CPEB2, CRACD, CRB2, CREB5, CREG2, CSF2, CST6, CTBS, CTSB, CXADR, CYB5B, CYB5R2, CYP11A1, CYP24A1, CYP4F12, CYP4F3, CYSRT1, DAB2, DDN, DDR1, DDX60L, DENND1A, DENND3, DHRS1, DHRS9, DKK1, DLL1, DMBT1, DNAAF11, DNAH5, DNAJC12, DOCK4, DPP4, DPY19L1, DPYD, DSC3, DSG2, DSG4, DTX3L, DTX4, DUSP2, DUSP4, DUSP8, DYNC1I1, EFNA2, EFNA5, EFNB2, EGR1, EHF, EIF4E3, ELFN1, ELOVL3, ENPP2, ENTPD5, EPHA10, EPHA2, EPHB3, EPSTI1, ERVMER34-1, ETV6, ETV7, F3, FAM131B, FAM149A, FAM3C, FAXDC2, FBLN1, FGD6, FGFBP1, FLNC, FMN1, FOXP1, FRY, FSCN1, FSTL4, FUT3, FUZ, GAB2, GADD45G, GALNT9, GAN, GASK1B, GATA2, GCAT, GDA, GNA15, GNAI1, GNE, GNPDA1, GPA33, GPC3, GPER1, GPR162, GPR17, GPRC5A, GPSM2, GPT2, GRPR, GSTA2, GTF2F2, GYG1, HAS3, HBEGF, HEG1, HEPH, HERC4, HIPK2, HK2, HKDC1, HOXA1, HPGD, HR, HSH2D, HSPA1A, HSPH1, HYAL1, ID2, IFIT1, IFIT3, IGF1R, IGSF1, IGSF5, IL1RAP, IL1RN, IL20RA, IL33R, ILDR2, INPP4B, INPP5D, IQGAP2, IRS2, ITGA1, ITGA3, ITGB7, JUND, KALRN, KANK1, KCNF1, KCTD12, KIAA1217, KIAA1549, KIAA1549L, KIF12, KIF3A, KISS1, KLF11, KLF4, KLF6, KLHL30, KLRG2, KRT13, KRT16, KRT80, KYNU, LAMB3, LAMC1, LANCL3, LASP1, LATS2, LGALS9, LGR4, LIMCH1, LIMS2, LIN54, LMO2, LONRF2, LOXL4, LRG1, LRP4, LRRC20, LRRC27, LY6D, LYL1, LYPD3, LYPD6B, LYZ, MAB21L4, MACF1, MAFF, MAML2, MAMSTR, MAOB, MAPRE3, MARCKSL1, MATN2, MB21D2, MCAM, MEF2D, MEIS2, MERTK, MEST, METRN, MID1, MILR1, MMP7, MOB3C, MPC2, MPRIP, MROH6, MRPS26, MSRA, MSRB2, MSX2, MTCL1, MTIF3, MTMR6, MTSS1, MUC13, MUC16, MUC3A, MUTYH, MVD, MYB, MYL9, MYO1E, MYO7A, MYO7B, MYOF, MYRIP, MZT1, N4BP2L2, NCMAP, NDRG2, NEDD9, NES, NFKBID, NHSL3, NIPAL3, NMNAT2, NOS1AP, NOSTRIN, NOTUM, NPHP1, NR1H2, NRARP, NRIP1, NT5C2, NT5E, NUAK1, NUDT16, NXPE3, OAS1, OAS3, OBSCN, OBSL1, ODC1, OLFML3, OPTN, ORAI2, OTUD1, P3H3, PAAF1, PACSIN1, PADI2, PALD1, PAM, PARD3B, PARD6B, PARP12, PARP14, PARP4, PARP9, PCDH1, PCDHB10, PCSK6, PDCD4, PDE10A, PDLIM2, PDX1, PELI2, PER1, PER2, PFKFB4, PGLYRP3, PHF11, PIK3AP1, PIM1, PKM, PLA2R1, PLAC8, PLAT, PLCB4, PLCD3, PLCL2, PLD6, PLEKHA2, PLEKHA4, PLEKHA7, PLEKHO1, PLSCR4, PLXNA2, PM20D2, PMEPA1, PNPLA3, POLR3G, POU2F3, PPFIBP2, PPL, PPM1K, PPM1M, PPP1R18, PPP1R1B, PPP3CA, PROM2, PRR3, PRSS3, PSMB10, PTGES, PTK6, PTPN13, PTPN21, PTPRJ, PXDC1, PXN, PYCR1, RAB20, RAMP1, RAP1GDS1, RASSF1, RASSF8, RBMS2, REEP1, REN, REPS2, RFX2, RGS16, RHBDF1, RHOV, RNF141, RNF43, ROPN1B, RUNX2, RUSC2, S100A2, S100A4, S100A5, SACK1A, SAMD1, SAMD9, SAT1, SATB1, SAV1, SCAPER, SCARA3, SCG5, SCNN1A, SDC4, SDCBP2, SELL, SEMA3A, SERINC2, SERINC5, SERPINA1, SERPINB5, SERPINF2, SERTAD1, SH2D1B, SH2D3A, SH2D6, SH3BP4, SH3D19, SH3KBP1, SH3TC2, SHC2, SHROOM3, SIPA1L2, SKA2, SLC12A2, SLC16A5, SLC27A2, SLC30A1, SLC43A2, SLC44A3, SLC7A8, SLC9A5, SLC9A7, SLCO1B3, SLCO3A1, SLCO4A1, SLCO5A1, SLPI, SMCO4, SMIM20, SMIM29, SMPD1, SOCS3, SOWAHB, SOWAHC, SOX12, SPATS2, SPEF1, SPRY2, SPRYD7, SPSB1, SQOR, SRGAP1, SRPX2, ST3GAL4, STARD13, STARD4, STAT4, STK32C, STMN3, STX1A, STYK1, SULT1C2, SULT2B1, SUN2, SYBU, SYNE1, SYTL1, SYTL4, TARS3, TBX4, TBXAS1, TCF7L2, TENM3, TENT5A, TERT, TET1, TFAP2A, TFAP2C, TFDP2, TFF2, TGFA, TGFB1, TGIF1, TGM2, THNSL1, TINAGL1, TINCR, TJP3, TM9SF2, TMEM121B, TMEM123, TMEM139, TMEM59, TMEM61, TMEM74B, TMEM97, TMOD1, TMPRSS11E, TMPRSS4, TMSB4X, TNC, TNFAIP2, TNFRSF11A, TNXB, TPT1, TRABD2A, TRAF5, TRIB1, TRIB3, TRIM21, TSPAN4, TSPAN5, TSPAN7, TSPAN8, TTC22, TTC9, TWNK, UBE2L6, UGDH, UGGT2, UNC13D, UPK3B, VANGL2, VSIR, VXN, WDFY1, WDR7, WFDC2, WNT11, WNT3, WNT7B, WSB2, WWC3, XDH, ZBTB38, ZDHHC20, ZDHHC9, ZHX1, ZNF141, ZNF185, ZNF239, ZNF354A, ZNF358, ZNF385A, ZNF485, ZNF607, ZNF608, ZNF654, ZNF704, ZNF771, ZNF821, ZNF823

Column: 41388_2020_1259_MOESM4_ESM.xlsx-Sheet_1-Unnamed_1
Caption: identified 2148 differentially expressed genes (DEGs) in HCT116 TCF7L2KO versus TCF7L2WT cells (Supplementary Table **S3**)  Supplementary table S3
Genes (2008): A4GALT, ABCA5, ABCC2, ABCC5, ABCD1, ABCD2, ABHD2, ABHD3, ABL2, ABLIM3, ABO, ABTB1, ABTB2, ACADSB, ACAP1, ACBD7, ACCS, ACE, ACHE, ACLY, ACOT11, ACOT8, ACOX2, ACP3, ACSL1, ACSL4, ACSL5, ACSL6, ACSS2, ACTN4, ACTR3B, ACTR5, ACVR1C, ACVRL1, ADAM19, ADAMTS10, ADAMTS15, ADAMTS2, ADAMTSL5, ADAP1, ADCY6, ADCY9, ADD3, ADGRE5, ADGRV1, ADPRHL1, ADRB2, AFAP1L1, AFG1L, AGO4, AGPAT4, AHNAK2, AJM1, AK1, AK7, AKR1B10, AKR1C1, AKR1C2, AKR1C3, ALCAM, ALDH1A3, ALDH1B1, ALDH1L2, ALDH3B1, ALDH6A1, ALDOC, ALOX5, ALPP, ALS2CL, AMER1, AMH, AMIGO2, AMN, AMOT, AMOTL2, AMPD3, ANAPC16, ANKRD10, ANKRD13C, ANKRD16, ANKRD33B, ANKRD62, ANO1, ANO2, ANO7, ANP32A, ANTKMT, ANXA10, ANXA3, AOC1, AOPEP, AOX1, AP1S2, AP1S3, AP2A1, AP2A2, APBA1, APBA2, APC2, APOLD1, AQP3, AREG, ARFGAP3, ARFGEF3, ARFRP1, ARHGAP11B, ARHGAP12, ARHGAP24, ARHGAP26, ARHGAP27, ARHGAP29, ARHGAP31, ARHGAP42, ARHGDIB, ARHGEF17, ARHGEF25, ARHGEF26, ARHGEF40, ARHGEF7, ARID3A, ARID3B, ARK2C, ARL14, ARL14EPL, ARL4A, ARL4C, ARL4D, ARL6, ARMC3, ARNT2, ARSG, ART5, ASAP2, ASMTL, ASPM, ASPNAT, ATOH8, ATOX1, ATP10B, ATP10D, ATP11A, ATP2C2, ATP5MC2, ATP6V0A4, ATP7B, ATP8B4, ATP9A, AVPI1, AXL, AZIN2, B2M, B3GALT5, B3GLCT, B3GNT3, B3GNT7, B4GALNT1, B4GALT1, BAG1, BARX2, BATF3, BBOF1, BBS5, BCAM, BCAR3, BCAS4, BCL11A, BCL11B, BCL2, BCL2L15, BCO2, BDH1, BDNF, BEAN1, BEND3, BEX2, BEX3, BHLHE41, BIK, BIN1, BIRC3, BLOC1S3, BLOC1S5, BLVRB, BMAL1, BMERB1, BMI1, BMP1, BNIP3L, BORA, BORCS6, BORCS7, BRME1, BSDC1, BTBD16, BTC, C11orf86, C12orf60, C1QL1, C1QL4, C1QTNF2, C1QTNF6, C1RL, C1orf116, C1orf226, C1orf87, C2CD4C, C4A, C4BPB, C4orf33, C6orf132, C9orf78, CA2, CA8, CAB39L, CACFD1, CACNA1B, CACNB3, CACNB4, CALB1, CALCOCO1, CALHM3, CAMK1D, CAMK2B, CAMK2D, CAMK4, CAPG, CAPN13, CAPN5, CASC3, CASP10, CASP4, CATSPER1, CATSPER2, CAVIN3, CBLN3, CBX7, CCAR2, CCBE1, CCDC102A, CCDC112, CCDC136, CCDC149, CCDC17, CCDC184, CCDC34, CCDC40, CCDC68, CCDC69, CCDC71L, CCDC80, CCDC82, CCDC86, CCDC9B, CCK, CCL22, CCN1, CCN4, CCNI2, CCNJL, CCNO, CCNYL1, CCR9, CD22, CD33, CD36, CD55, CD59, CD7, CD70, CD8A, CDA, CDADC1, CDC42BPA, CDH1, CDH22, CDH4, CDK14, CDKN2C, CDKN2D, CDKN3, CEACAM1, CEACAM5, CEACAM6, CECR2, CELF5, CEMIP, CEMIP2, CENPV, CEP170, CEP19, CEP20, CEP295NL, CEP44, CEP55, CEP68, CFAP210, CFAP263, CFAP410, CFAP418, CFAP46, CGB2, CGB5, CGB8, CGN, CHCHD4, CHD8, CHMP1B, CHPF, CHRD, CHRM4, CHRNB1, CHSY3, CIDEC, CIRBP, CITED1, CITED2, CITED4, CKAP2, CKMT1B, CLCN1, CLDN9, CLDND1, CLDND2, CLEC11A, CLEC3B, CLIC3, CLIC4, CLIC5, CLN5, CLTB, CMPK2, CMTM7, CMYA5, CNDP2, CNTN1, CNTNAP2, CNTRL, COBLL1, COCH, COG3, COG6, COL13A1, COL16A1, COL17A1, COL1A1, COL27A1, COL4A1, COL4A3, COL4A4, COL4A5, COL4A6, COL5A3, COL7A1, COL9A3, COMMD3, COMMD6, COPB2, CORO2B, CPA4, CPEB2, CPM, CPNE3, CPOX, CPPED1, CPQ, CRACD, CRACR2B, CRADD, CRB2, CREB5, CREG2, CRIP1, CRLF1, CRYGS, CSF1, CSF1R, CSF2, CSF2RA, CSRNP1, CSRP2, CST6, CSTA, CTBS, CTH, CTR9, CTSB, CTSK, CTSL, CTTN, CTXN1, CUEDC1, CUL4A, CUL4B, CXADR, CYB5B, CYB5R1, CYB5R2, CYLD, CYP11A1, CYP19A1, CYP20A1, CYP24A1, CYP26A1, CYP2C9, CYP2J2, CYP4F11, CYP4F12, CYP4F3, CYP51A1, CYSRT1, DAB2, DACT1, DAND5, DAPK1, DAPP1, DCAF4, DCBLD2, DCTN3, DCTPP1, DCUN1D2, DDA1, DDIT4, DDN, DDR1, DDX28, DDX60L, DEGS2, DENND1A, DENND2A, DENND3, DGAT1, DGKA, DHCR7, DHDH, DHRS1, DHRS3, DHRS9, DHX57, DIAPH1, DIAPH3, DISP2, DKK1, DLG3, DLGAP1, DLL1, DLX2, DMAC1, DMBT1, DMGDH, DMPK, DMTN, DNAAF11, DNAH2, DNAH5, DNAI4, DNAJC1, DNAJC10, DNAJC12, DNAJC2, DNAJC6, DNASE1, DNASE2B, DNER, DNM3, DNMT3B, DOC2A, DOCK2, DOCK4, DOCK7, DOK7, DOLK, DOP1B, DPEP1, DPF3, DPH2, DPP4, DPY19L1, DPY19L3, DPYD, DPYSL4, DRAM1, DRC10, DRC11, DRC9, DRD1, DSC2, DSC3, DSG2, DSG4, DTNA, DTX3L, DTX4, DUOX1, DUSP10, DUSP2, DUSP4, DUSP5, DUSP6, DUSP8, DYNC1I1, DYNC2LI1, DYNLT3, DYSF, DZIP3, EBF3, ECHDC2, ECM1, EFNA2, EFNA5, EFNB1, EFNB2, EFR3B, EGF, EGR1, EGR3, EGR4, EHF, EIF4E3, ELF1, ELF3, ELFN1, ELFN2, ELOVL3, EML1, EMP1, ENGASE, ENO2, ENPP2, ENTPD5, ENTPD7, ENTPD8, ENTREP1, ENTREP3, EOMES, EPB41, EPB41L4A, EPHA10, EPHA2, EPHB3, EPHX4, EPS8, EPS8L2, EPS8L3, EPSTI1, ERAP1, ERAP2, ERFE, ERP27, ERVMER34-1, ESR1, ESYT1, ETS1, ETV1, ETV2, ETV6, ETV7, EVA1A, EXPH5, F10, F2R, F3, FA2H, FABP5, FABP6, FAHD1, FAM111A, FAM117B, FAM131B, FAM13B, FAM149A, FAM161A, FAM171A1, FAM216A, FAM219B, FAM222A, FAM3C, FAM76A, FANCL, FARP1, FASN, FAT1, FAXDC2, FBLIM1, FBLN1, FBLN5, FBN3, FBP1, FBXL18, FBXL2, FBXL3, FBXO27, FDFT1, FDXR, FEM1C, FGD6, FGF14, FGF18, FGFBP1, FGFR1, FHL1, FLG, FLNC, FLRT3, FLT3, FLVCR1, FMC1, FMN1, FMNL1, FN1, FN3K, FNDC3A, FOLR1, FOSL1, FOXA1, FOXO1, FOXP1, FOXQ1, FRK, FRMD3, FRMD4B, FRMD5, FRMPD3, FRY, FSCN1, FSD1, FSTL1, FSTL3, FSTL4, FTSJ3, FUNDC2, FUT2, FUT3, FUT8, FUZ, FXYD3, FXYD5, FZD1, FZD6, GAB1, GAB2, GAD1, GADD45G, GAL3ST3, GALK1, GALNT3, GALNT9, GAN, GAS2L3, GASK1B, GAST, GATA2, GATD1, GCAT, GCNT3, GDA, GDAP1, GDF11, GDPD5, GEMIN5, GET1, GFY, GGT1, GJA3, GJB3, GLI2, GLIS3, GLUL, GM2A, GNA15, GNAI1, GNB1L, GNE, GNG11, GNG13, GNG5, GNPDA1, GNPTAB, GOLGA7B, GON7, GPA33, GPALPP1, GPAM, GPAT3, GPC3, GPER1, GPR15, GPR162, GPR17, GPR37, GPR37L1, GPRASP3, GPRC5A, GPRC5C, GPSM2, GPT2, GPX3, GRAMD1B, GREB1L, GRHL1, GRIK2, GRIN2B, GRK4, GRPR, GRTP1, GSDME, GSG1, GSR, GSTA2, GTF2F2, GTF2H2C, GTF2H3, GYG1, H1-0, H2AC11, H2AJ, HABP4, HACD1, HAPLN3, HAS3, HBEGF, HCN3, HDAC11, HDAC4, HDAC9, HDDC3, HEATR3, HEATR6, HECW2, HEG1, HEPH, HERC3, HERC4, HES2, HEXA, HEXIM1, HIP1R, HIPK2, HIVEP3, HK2, HKDC1, HLA-DQB2, HLTF, HMGCR, HMGCS1, HMGN5, HMOX1, HOMER1, HOXA1, HOXA3, HOXB6, HPGD, HPS3, HPSE, HR, HRH1, HS3ST5, HSD17B13, HSD17B8, HSD3B7, HSH2D, HSP90AB1, HSPA1A, HSPA4, HSPB8, HSPD1, HSPH1, HTR1D, HYAL1, IBTK, ICA1L, ICAM5, ICOSLG, ID1, ID2, ID3, IDI1, IFI27L2, IFIT1, IFIT2, IFIT3, IFITM2, IFT54, IFT57, IGF1R, IGF2, IGF2BP3, IGFBP3, IGFBP6, IGFL1, IGSF1, IGSF3, IGSF5, IKBKB, IL10RA, IL15, IL18, IL1R2, IL1RAP, IL1RAPL1, IL1RN, IL20RA, IL21R, IL31RA, IL33R, ILDR2, IMP4, IMPDH1, INAVA, ING1, INPP1, INPP4B, INPP5D, INPPL1, INSYN1, INSYN2B, IQGAP2, IQGAP3, IRAG1, IRAK4, IRF2BPL, IRS2, IRX3, ISG20, ITGA1, ITGA3, ITGA6, ITGA9, ITGAV, ITGB1, ITGB4, ITGB6, ITGB7, ITGB8, ITGBL1, ITM2B, ITPKA, ITPKB, ITPR1, JAM2, JAM3, JAZF1, JHY, JUND, KALRN, KANK1, KAT2B, KBTBD2, KBTBD7, KCMF1, KCNA7, KCNC4, KCND3, KCNF1, KCNH3, KCNK1, KCNMB4, KCNQ3, KCNS3, KCTD12, KDM1A, KDM4B, KDM6A, KIAA0513, KIAA0825, KIAA1217, KIAA1549, KIAA1549L, KICS2, KIF12, KIF13B, KIF26B, KIF3A, KIF3C, KIF5C, KIF9, KIFC3, KISS1, KITLG, KLF11, KLF12, KLF2, KLF4, KLF5, KLF6, KLF7, KLF8, KLHDC8B, KLHL15, KLHL27, KLHL30, KLHL35, KLK10, KLK5, KLK6, KLK7, KLRG2, KMT2C, KMT5C, KRT13, KRT14, KRT15, KRT16, KRT18, KRT19, KRT23, KRT34, KRT4, KRT6B, KRT7, KRT8, KRT80, KRT86, KRT9, KRTAP2-3, KSR2, KYNU, L1CAM, LAGE3, LAMA3, LAMB3, LAMC1, LAMC2, LAMP3, LANCL3, LARGE1, LASP1, LATS2, LCN2, LDHAL6B, LDLRAD4, LETM2, LGALS9, LGR4, LHFPL6, LHX4, LIAS, LIAT1, LIF, LIFR, LIG3, LIMCH1, LIMS2, LIN54, LMLN, LMNA, LMO1, LMO2, LMO7, LNX1, LOC400499, LONRF1, LONRF2, LONRF3, LOXL2, LOXL4, LPAR3, LPXN, LRG1, LRIG1, LRMDA, LRP4, LRRC20, LRRC27, LRRC61, LRRC73, LRRN2, LSAMP, LTA4H, LTBR, LY6D, LYL1, LYNX1, LYPD3, LYPD6B, LYVE1, LYZ, LZTS1, MAB21L4, MACC1, MACF1, MAFB, MAFF, MAGEB17, MAGED2, MAGI1, MAL2, MALSU1, MAMDC2, MAML2, MAML3, MAMSTR, MAOB, MAP1A, MAP1B, MAP3K14, MAP3K5, MAP6D1, MAP7D2, MAPK1IP1L, MAPK8IP3, MAPRE3, MARCHF4, MARCKSL1, MARCO, MARS2, MAST4, MATN2, MB21D2, MBNL3, MC1R, MCAM, MCF2L, MCFD2, MCTP1, MCU, MDGA1, MDK, ME2, MECOM, MEF2C, MEF2D, MEFV, MEIOSIN, MEIS2, MELTF, MERTK, MEST, METRN, METTL25, METTL8, MFSD12, MGAT5B, MGLL, MGST2, MID1, MIEF2, MIF, MILR1, MIMS1, MISP, MITF, MMD, MMEL1, MMP14, MMP17, MMP19, MMP20, MMP7, MOB3C, MOSMO, MOSPD1, MOV10, MPC2, MPP4, MPPE1, MPRIP, MPV17L2, MPZL2, MR1, MRC2, MRGBP, MROH6, MRPS22, MRPS26, MRTFA, MSMO1, MSRA, MSRB2, MSX2, MT-ATP6, MT-CYB, MT-ND1, MT-ND3, MT-ND5, MTARC1, MTCL1, MTERF1, MTERF3, MTHFD1, MTIF3, MTMR11, MTMR6, MTSS1, MTUS1, MUC13, MUC16, MUC3A, MUC4, MUTYH, MVD, MXD1, MYB, MYC, MYEOV, MYH14, MYH15, MYL9, MYO15B, MYO16, MYO1E, MYO5B, MYO7A, MYO7B, MYOF, MYPN, MYRFL, MYRIP, MZF1, MZT1, N4BP2L2, NAA40, NAB2, NABP1, NADK2, NALCN, NAPSA, NAT14, NAV2, NAXD, NAXE, NCF2, NCMAP, NCOR2, NDNF, NDRG2, NECTIN3, NEDD9, NEK2, NES, NEURL1B, NF2, NFATC2, NFIA, NFIB, NFKB2, NFKBID, NGEF, NHS, NHSL3, NIBAN1, NIBAN2, NINL, NIP7, NIPAL3, NIPSNAP3A, NKAIN1, NKX3-2, NKX6-1, NLGN3, NLN, NLRP2, NLRP4, NME3, NMNAT2, NOB1, NOLC1, NOS1AP, NOSTRIN, NOTUM, NPAS2, NPHP1, NPHS1, NQO1, NR1H2, NR2F1, NR3C1, NR4A1, NR4A2, NR6A1, NRARP, NRIP1, NRP1, NRP2, NSDHL, NSMCE2, NT5C, NT5C2, NT5E, NTF4, NTN4, NTRK3, NTSR1, NUAK1, NUAK2, NUCB2, NUDT14, NUDT16, NUF2, NWD1, NXPE3, OAS1, OAS3, OBSCN, OBSL1, ODC1, OFD1, OLFM1, OLFML2A, OLFML3, OMA1, OPTN, ORAI2, OSBP2, OSBPL2, OSBPL6, OSBPL7, OSCP1, OSGIN1, OTOP1, OTOP2, OTUB2, OTUD1, OXLD1, P2RX7, P3H3, PAAF1, PABIR2, PABIR3, PACSIN1, PADI2, PALB2, PALD1, PAM, PARD3B, PARD6B, PARP12, PARP14, PARP4, PARP9, PATZ1, PAX6, PBLD, PBX3, PC, PCBP3, PCBP4, PCDH1, PCDHB10, PCDHB13, PCDHGA11, PCID2, PCM1, PCSK6, PCYOX1L, PCYT2, PDCD11, PDCD4, PDE10A, PDE11A, PDE4B, PDE4D, PDE8A, PDGFB, PDGFC, PDIA5, PDLIM2, PDP1, PDP2, PDX1, PDZD4, PEBP1, PEG10, PELI2, PER1, PER2, PERP, PFKFB2, PFKFB4, PFKP, PGAM5, PGD, PGF, PGLYRP3, PGP, PHACTR2, PHF11, PHF3, PHGR1, PHLDA2, PHLDB1, PHLDB2, PHLPP1, PHYHIP, PIERCE1, PIF1, PIGB, PIK3AP1, PIK3R1, PIK3R4, PIM1, PIM2, PINX1, PITPNC1, PITPNM3, PJVK, PKD1L2, PKIB, PKIG, PKM, PLA2G6, PLA2R1, PLAC8, PLAC9, PLAT, PLAU, PLAUR, PLCB1, PLCB2, PLCB4, PLCD3, PLCH2, PLCL2, PLD6, PLEKHA2, PLEKHA4, PLEKHA6, PLEKHA7, PLEKHG1, PLEKHG3, PLEKHG4, PLEKHO1, PLIN4, PLK3, PLOD2, PLPBP, PLPP3, PLSCR4, PLXNA2, PLXNB1, PLXNB3, PM20D2, PMEPA1, PNMA1, PNMA2, PNPLA3, PODXL, PODXL2, POF1B, POGLUT2, POLR1A, POLR1G, POLR3G, POP1, POPDC1, POU2F3, POU5F1, POU5F1B, PPARA, PPAT, PPFIBP1, PPFIBP2, PPID, PPIL6, PPIP5K1, PPL, PPM1F, PPM1J, PPM1K, PPM1M, PPP1R14C, PPP1R15A, PPP1R18, PPP1R1A, PPP1R1B, PPP1R21, PPP1R3G, PPP3CA, PRICKLE1, PRICKLE2, PRIMA1, PRKAA2, PRKACB, PRKAR2B, PRKCE, PRKCQ, PRKD3, PRKG1, PROM2, PROSER1, PROSER2, PRR11, PRR13, PRR3, PRRG4, PRSS12, PRSS16, PRSS23, PRSS3, PRUNE2, PRXL2A, PSAPL1, PSD2, PSD3, PSMB10, PTGER2, PTGES, PTGR1, PTGS1, PTH2, PTHLH, PTK6, PTP4A1, PTPN13, PTPN21, PTPN22, PTPRH, PTPRJ, PTPRR, PWWP3B, PXDC1, PXDN, PXMP4, PXN, PYCR1, PYGO1, QPCTL, RAB11FIP5, RAB15, RAB20, RAB26, RAB27A, RAB27B, RAB31, RAB36, RAB37, RAB3IP, RAC2, RAD23B, RAD52, RADX, RAET1L, RALGPS1, RAMP1, RANGRF, RAP1GDS1, RASGRP1, RASGRP3, RASSF1, RASSF8, RB1, RBBP8NL, RBBP9, RBM24, RBM26, RBM47, RBMS1, RBMS2, RBP1, RBP7, RBPMS, REEP1, REEP2, REEP3, REN, REPS2, RFC5, RFLNA, RFX2, RGCC, RGS16, RGS9, RHBDF1, RHOBTB2, RHOH, RHOU, RHOV, RIC1, RIDA, RIMS2, RINL, RIPK4, RNASEH2B, RNASEL, RND2, RND3, RNF125, RNF128, RNF141, RNF152, RNF182, RNF223, RNF43, RNMT, RO60, ROPN1B, ROR1, RPE65, RPF1, RPIA, RPL21, RPS6KA5, RPUSD2, RRP9, RRS1, RTL8A, RTN1, RUNX1, RUNX2, RUSC2, RUVBL1, RWDD2A, RYR3, S100A2, S100A3, S100A4, S100A5, SAA1, SACK1A, SALL4, SAMD1, SAMD10, SAMD11, SAMD13, SAMD3, SAMD4A, SAMD9, SAP30, SAT1, SATB1, SATB2, SAV1, SBNO2, SC5D, SCAPER, SCARA3, SCARA5, SCARB1, SCEL, SCG2, SCG5, SCLT1, SCML1, SCN3B, SCNN1A, SCO1, SCRN2, SCRN3, SCUBE1, SDC4, SDCBP2, SDF2L1, SDR16C5, SEC14L2, SECTM1, SELL, SEMA3A, SEMA3B, SEMA3C, SEMA3D, SEMA4B, SEMA6A, SEMA7A, SEPHS2, SERAC1, SERINC2, SERINC5, SERPINA1, SERPINB1, SERPINB2, SERPINB5, SERPINB9, SERPINE1, SERPINF2, SERTAD1, SERTAD2, SERTAD4, SETD6, SETDB2, SGCE, SGK1, SH2B1, SH2D1B, SH2D3A, SH2D5, SH2D6, SH3BGRL2, SH3BP4, SH3D19, SH3KBP1, SH3PXD2B, SH3RF2, SH3TC2, SHB, SHC2, SHF, SHFL, SHOC1, SHOX2, SHROOM3, SIAE, SIGIRR, SIPA1L2, SIPA1L3, SIRT5, SIX2, SIX5, SKA2, SKAP2, SKIL, SLAMF7, SLC12A2, SLC16A10, SLC16A12, SLC16A14, SLC16A5, SLC17A7, SLC1A3, SLC22A23, SLC25A33, SLC26A7, SLC27A2, SLC27A5, SLC2A3, SLC30A1, SLC30A4, SLC35A1, SLC35F3, SLC35G2, SLC37A1, SLC38A2, SLC41A3, SLC43A2, SLC44A3, SLC44A5, SLC45A1, SLC46A3, SLC5A6, SLC68A1, SLC6A20, SLC7A2, SLC7A8, SLC9A5, SLC9A7, SLC9A9, SLC9D1, SLCO1B3, SLCO3A1, SLCO4A1, SLCO5A1, SLK, SLPI, SMAD2, SMAD6, SMAD7, SMAD9, SMARCA2, SMCO4, SMG7, SMIM20, SMIM29, SMIM5, SMKR1, SMPD1, SNAI2, SNAPC5, SNTB1, SNTB2, SNTG2, SNX33, SOAT2, SOBP, SOCS1, SOCS3, SORT1, SOWAHB, SOWAHC, SOX12, SOX9, SPARC, SPATA2, SPATS2, SPEF1, SPICE1, SPINK4, SPIRE2, SPNS2, SPNS3, SPOCK2, SPRR1B, SPRR3, SPRY2, SPRY4, SPRYD7, SPSB1, SPTB, SPTBN2, SPTLC3, SQLE, SQOR, SRGAP1, SRPX2, SS18L2, SSBP2, SSH1, SSX2IP, ST14, ST3GAL4, ST6GALNAC2, ST6GALNAC5, ST8SIA6, STAC3, STAMBPL1, STARD13, STARD4, STAT4, STBD1, STEAP1, STEAP4, STING1, STK32A, STK32C, STMN3, STOML1, STON2, STRA6, STX11, STX1A, STYK1, STYX, SULF2, SULT1C2, SULT2B1, SULT4A1, SUN2, SUPT20H, SUSD2, SVEP1, SVIP, SYBU, SYK, SYN1, SYNC, SYNE1, SYNE3, SYNE4, SYNM, SYPL2, SYT1, SYTL1, SYTL4, SYTL5, TANGO6, TARS3, TBC1D19, TBC1D2, TBC1D32, TBL1XR1, TBX3, TBX4, TBXAS1, TC2N, TCF7, TCF7L2, TCN2, TEKTIP1, TENM3, TENT5A, TEP1, TERF2, TERT, TES, TET1, TEX36, TFAP2A, TFAP2C, TFDP2, TFE3, TFF2, TFPI, TGFA, TGFB1, TGFB1I1, TGFBI, TGFBR3, TGIF1, TGM1, TGM2, TGM4, THAP4, THBS1, THNSL1, THSD4, TIGD1, TIMM10B, TIMM29, TIMP2, TINAGL1, TINCR, TIPE3, TJP2, TJP3, TLCD1, TLCD5, TLE5, TLN2, TM4SF1, TM4SF18, TM4SF4, TM7SF2, TM9SF2, TMC4, TMC6, TMC8, TMEFF1, TMEM121B, TMEM123, TMEM131L, TMEM139, TMEM150A, TMEM184A, TMEM205, TMEM231, TMEM40, TMEM50B, TMEM59, TMEM61, TMEM63A, TMEM74B, TMEM80, TMEM86A, TMEM92, TMEM97, TMOD1, TMPRSS11E, TMPRSS13, TMPRSS4, TMSB4X, TMTC1, TNC, TNFAIP2, TNFAIP3, TNFRSF11A, TNFRSF1A, TNFSF12, TNIK, TNIP1, TNK2, TNNC1, TNRC6B, TNS1, TNS2, TNS4, TNXB, TOM1L2, TPR, TPRN, TPT1, TRABD2A, TRAF5, TRHDE, TRIAP1, TRIB1, TRIB3, TRIM21, TRIM36, TRIM55, TRIO, TRIOBP, TRIQK, TRMT13, TRPC3, TRPM8, TSC22D1, TSPAN1, TSPAN4, TSPAN5, TSPAN7, TSPAN8, TSPYL2, TTC22, TTC9, TTL, TTLL1, TTLL7, TTYH1, TUBB4A, TUBB6, TWNK, TXK, TYW2, UBA2, UBALD2, UBE2E3, UBE2L6, UCHL3, UCN2, UFM1, UFSP1, UGCG, UGDH, UGGT2, ULBP2, ULK1, ULK2, UNC13D, UNKL, UPK3B, UPP1, USP11, USP17L7, USP34, USP35, USP49, UTP15, UTP20, UTP3, UTS2, VANGL2, VEPH1, VGLL3, VILL, VIPR1, VPS36, VSIG10, VSIR, VSNL1, VXN, WARS1, WDFY1, WDR7, WFDC2, WFDC3, WHR1, WNT11, WNT16, WNT3, WNT3A, WNT6, WNT7A, WNT7B, WNT9A, WSB2, WTIP, WWC3, XDH, XPA, XPNPEP3, XRCC4, YAP1, YBX2, YDJC, YME1L1, YOD1, YPEL5, ZBED2, ZBTB21, ZBTB38, ZBTB42, ZBTB9, ZC3H11A, ZCCHC12, ZCRB1, ZDHHC2, ZDHHC20, ZDHHC6, ZDHHC9, ZEB1, ZFP30, ZFP90, ZHX1, ZMIZ2, ZMYM2, ZNF114, ZNF141, ZNF18, ZNF185, ZNF219, ZNF225, ZNF239, ZNF25, ZNF280A, ZNF296, ZNF337, ZNF33B, ZNF354A, ZNF358, ZNF385A, ZNF385B, ZNF385C, ZNF419, ZNF462, ZNF467, ZNF485, ZNF512B, ZNF516, ZNF580, ZNF584, ZNF597, ZNF607, ZNF608, ZNF614, ZNF615, ZNF641, ZNF654, ZNF704, ZNF75D, ZNF771, ZNF778, ZNF804A, ZNF821, ZNF823, ZNF827, ZNF83, ZNF831, ZSCAN5A, ZSWIM3, ZSWIM4, ZSWIM6
